Source: Rummagene, which extracts columns of genes from supplementary tables. Genes are given as human symbols even where the study used another organism, and not in the table's order.

Genes (22): ALKBH5, CBLL1, FMR1, FTO, HNRNPA2B1, HNRNPC, IGF2BP1, IGF2BP2, IGF2BP3, METTL14, METTL3, METTL5, RBM15, RBM15B, VIRMA, WTAP, YTHDC1, YTHDC2, YTHDF1, YTHDF2, YTHDF3, ZC3H13
Column: v1.xml-TABLE_1-Gene

Genes (5): ACSL4, GAPDH, GPX4, MAP1LC3A, SLC7A11
Column: v1.xml-TABLE_2-Gene

Genes (8): FTO, IGF2BP2, METTL5, RBM15B, VIRMA, YTHDC2, YTHDF1, ZC3H13
Column: v1.xml-TABLE_3-Protein

Paper: PMC13641734
